Paper: PMC10213422
Source: Rummagene, which extracts columns of genes from supplementary tables. Genes are given as human symbols even where the study used another organism, and not in the table's order.

Column: Table_4.XLSX-Sheet1-Unnamed_9
Caption: Figures 4, 5 were significantly (p-value = 0.018) located within coordinates of 16 QTLs (**Supplementary material 4**)  Click here for additional data file
Genes (94): ACLY, ACP6, ACSF2, AHSG, AK4, ALOX15, APRT, BCO1, CACNA1G, CCN1, CDC20, CKAP2, CMC2, CNTNAP1, COL1A1, DCLK1, DHCR24, DPT, DYNLRB2, ELOVL6, EPHX1, EXOSC10, FAM78B, FBXO2, FHOD3, FKBP10, FMO2, FMOD, FOXO3, FST, GPT2, GRIP2, GSDMA, H2BC21, HSPA6, HYI, IFI35, ISG15, ITGA1, ITGA2, JMJD6, KCNT2, KRT222, LEPR, LINGO4, LUC7L3, MASP1, MIEN1, MMP2, MMP23B, MT1A, MYH2, NCAPG, NOVA1, NTNG1, NUCKS1, PARS2, PDE5A, PDGFRA, PHOSPHO1, PLCG2, PLEKHO1, PLPP3, PLXDC1, POLR2H, POSTN, PSMB3, PTGFRN, RAMP2, RASL11A, RGCC, RNF213, RPL22, RSPO3, RTN4IP1, S100A1, S100A13, S100A5, SEL1L3, SKAP1, SLC60A1, SLFNL1, SOST, SPP1, TFRC, TMA16, TNFRSF13B, TNFRSF9, TOP2A, TRDN, TRPV2, UPK1B, ZBTB20, ZMAT3
